Paper: PMC6868688
Source: Rummagene, which extracts columns of genes from supplementary tables. Genes are given as human symbols even where the study used another organism, and not in the table's order.

Column: 12967_2019_2129_MOESM1_ESM.docx-2-Hugo
Caption: methods of WES, variant calls, quality control and annotation were described in Additional file **1**  Additional file 1. Suuplementary information
Genes (58): TRIM65, ATP6V1G1, CPNE1, FGGY, ARHGEF38, KIF17, ABCA13, ZNF165, SPHK1, CT45A10, NHERF4, MGST2, PRR5-ARHGAP8, ANXA1, SERHL2, ASPN, MYOC, OR4K13, PMF1-BGLAP, STPG1, STAB2, RNF175, SLC33A2, SIGLEC1, OR2AG1, GSTM3, IL20, TFDP3, CLEC5A, ZNF30, CEP162, HRNR, CD300C, EFCAB13, PCTP, DIAPH3, CASQ1, MRPL9, SMC5, SDR39U1, ENDOU, KRABD2, GPAA1, ZNF350, PPM1F, TLR2, GRK4, KLK10, CDC20B, TMPRSS7, MMP8, SH2D4A, ZNF175, H2AC12, SPTB, STARD5, NOX3, OR5T1

Column: 12967_2019_Article_2129.nxml--Genes
Caption: the number of intersection of variants having significantly different gene scores were 878 and 16**4**  Genes and variants identified from the gene-score analysis step for osteoporosis BRONJ casesGene nameControlCDC27DFFAFAM193ATNRC18VEGFA
Genes (5): VEGFA, DFFA, FAM193A, CDC27, TNRC18
